Paper: PMC12630582
Gene lists read by software from the paper's tables and supplementary files (Rummagene). Names were converted to human gene symbols, whatever the organism studied; row order is not kept.

Column: 41598_2025_24708_MOESM2_ESM.xlsx-Marker_correlation_with_stage-Unnamed_2
Genes (141): AARD, ACAN, ADAMTS20, ADCY8, ALK, ALX4, AMER2, ANKRD13B, AVPR1A, BARHL1, BNC1, C8orf34, CALN1, CCNA1, CDH4, CDH8, CHL1, CHODL, CIDEA, CLIP4, CNMD, COL4A1, COL4A2, CPXM1, CYP1B1, DAB1, DLX5, DMRT1, DOK6, DPYS, ECEL1, EDNRB, F10, FAM135B, FGF14, FOXE1, FOXF1, FREM2, FREM3, GABRG3, GALNT17, GALR1, GDF6, GMDS, GSX1, HAND2, HOXC13, IRF4, IRX1, IRX4, IRX6, ITGA4, ITGB4, JAM3, KCNC1, KDR, KHDRBS2, LHCGR, LHFPL4, LHX1, LHX8, LMX1B, LONRF2, LTBP4, MACROD1, MARCHF11, MOS, MSC, NKAIN4, NKX3-2, NPY, PAX8, PAX9, PCDH10, PCDHA1, PCDHA10, PCDHA11, PCDHA12, PCDHA13, PCDHA2, PCDHA3, PCDHA4, PCDHA5, PCDHA6, PCDHA7, PCDHA8, PCDHA9, PCDHAC1, PDE4D, PENK, PIK3R5, PLEKHB2, PRDM14, PTPRN2, PXDN, RASGRF1, RCN1, RELN, RNF220, RYR2, SALL1, SCRT2, SFMBT2, SHISA2, SHISAL2B, SIM2, SKOR2, SLC12A5, SLC32A1, SLC6A1, SLC6A11, SLC6A2, SMIM43, SOD3, SOX11, SPAG6, SPMIP8, SRD5A2, SRXN1, STAC2, STK32B, STON1-GTF2A1L, TACC2, TBX4, TERT, TFAP2A, TLX1, TLX2, TMEM130, TRH, VIPR2, VSTM2B, VSX1, ZEB2, ZIK1, ZNF382, ZNF529, ZNF595, ZNF718, ZNF835, ZSCAN1
